Paper: PMC9830512
Source: Rummagene, which extracts columns of genes from supplementary tables. Genes are given as human symbols even where the study used another organism, and not in the table's order.

Column: ijbsv19p0625.nxml--Unnamed_0
Caption: Table **1**  Top upregulated proteins in SRGN Exo (identified by LC-MS/MS) and their peptide numbers compared with that of Con ExoCon ExoTENM2GRB2LMAN1SDF4GOLM1M6PRITGA5COL1A1VPS25SERINC5RTN4GNG12GSTP1IMPAD1EPHB4TOM1L1STX4LMAN2YKT6PFN1SDC1NOTCH2SCARB1EFNB2
Genes (24): BPNT2, COL1A1, EFNB2, EPHB4, GNG12, GOLM1, GRB2, GSTP1, ITGA5, LMAN1, LMAN2, M6PR, NOTCH2, PFN1, RTN4, SCARB1, SDC1, SDF4, SERINC5, STX4, TENM2, TOM1L1, VPS25, YKT6

Column: ijbsv19p0625s2.xlsx-Table_S3-Unnamed_1
Caption: Supplementary table 3  Click here for additional data file
Genes (1925): A2M, AARS1, AASDHPPT, ABCC1, ABCC4, ABCE1, ABCF1, ABCF2, ABCF3, ABCG2, ABI1, ABI2, ABRAXAS2, ACACA, ACADM, ACADVL, ACLY, ACO1, ACO2, ACOT13, ACOT7, ACP1, ACP2, ACSL3, ACSL4, ACSS2, ACTA2, ACTC1, ACTG1, ACTL6A, ACTN2, ACTN4, ACTR1A, ACTR1B, ACTR2, ACTR3, ACVR1B, ADAM10, ADAM15, ADAM17, ADAM9, ADAMTS1, ADAMTS13, ADGRG1, ADGRG6, ADH5, ADI1, ADK, ADRM1, ADSL, AFDN, AFG2A, AFG2B, AGFG1, AGL, AGRN, AHCY, AHCYL1, AHNAK, AHSA1, AIDA, AIMP1, AIMP2, AJUBA, AK4, AKR1B1, AKR1B10, AKR7A2, AKR7A3, ALCAM, ALDH16A1, ALDH18A1, ALDH1A1, ALDH1A3, ALDH1L1, ALDH3B1, ALDH7A1, ALDH8A1, ALDH9A1, ALDOA, ALPG, ALPI, ALPP, AMIGO2, ANAPC1, ANAPC7, ANKFY1, ANLN, ANO6, ANOS1, ANP32E, ANTXR1, ANXA1, ANXA11, ANXA2, ANXA3, ANXA4, ANXA5, ANXA7, ANXA8, AP1B1, AP1G1, AP1S1, AP2A1, AP2A2, AP2B1, AP2M1, AP2S1, AP3B1, AP3D1, AP3S1, APH1A, APMAP, APOA1, APOB, APOE, APPL1, APRT, AQR, ARF3, ARF4, ARF5, ARF6, ARFIP1, ARHGAP1, ARHGAP45, ARHGDIA, ARHGEF1, ARHGEF39, ARL1, ARL2, ARL6IP5, ARMC6, ARMC8, ARPC1B, ARPC2, ARPC3, ARPC4, ARRDC1, ARSJ, ARVCF, ASNS, ASS1, ATG3, ATG9A, ATIC, ATL3, ATP11A, ATP12A, ATP13A3, ATP1A1, ATP1B1, ATP1B3, ATP2B1, ATP2B4, ATP2C1, ATP5F1A, ATP5F1B, ATP6V0A1, ATP6V0A2, ATP6V0D1, ATP6V1A, ATP6V1B2, ATP6V1C1, ATP6V1D, ATP6V1E1, ATP6V1G1, ATP6V1H, ATP8B1, ATRIP, AXL, B3GALT6, B3GAT3, B4GALT5, B4GALT7, BABAM2, BAG3, BAG5, BAG6, BAIAP2, BAIAP2L1, BANF1, BASP1, BAX, BCAM, BCCIP, BDKRB2, BHMT, BHMT2, BIRC2, BIRC6, BLVRB, BMP1, BOP1, BPNT2, BPTF, BRD9, BRIX1, BROX, BSG, BTK, BTN2A1, BUB3, BYSL, C1QBP, C1QTNF3, C3, C4A, C9, CA9, CAB39, CAD, CADM4, CALM2, CALU, CAMK2G, CAND1, CANT1, CANX, CAP1, CAPN1, CAPN2, CAPN5, CAPN7, CAPNS1, CAPRIN1, CAPZA1, CAPZB, CASK, CAV1, CAV2, CAVIN1, CBR1, CC2D1A, CCAR2, CCDC40, CCDC50, CCN1, CCT2, CCT3, CCT4, CCT5, CCT6A, CCT6B, CCT7, CCT8, CCZ1, CD109, CD151, CD274, CD276, CD2AP, CD44, CD46, CD47, CD58, CD59, CD63, CD81, CD82, CD9, CD99, CD99L2, CDC123, CDC40, CDC42, CDC42SE2, CDC50A, CDCP1, CDH1, CDH3, CDK1, CDK2, CDK3, CDK5, CDK6, CDK9, CDSN, CELSR1, CEMIP2, CENPB, CEP55, CFL1, CGAS, CHD4, CHD5, CHMP1A, CHMP1B, CHMP2A, CHMP2B, CHMP3, CHMP4B, CHMP4C, CHMP5, CHMP6, CHSY1, CHTF8, CIB1, CIP2A, CKAP5, CLDN12, CLDN3, CLDN9, CLDND1, CLEC11A, CLIC1, CLIC4, CLPP, CLTA, CLTC, CLU, CLUH, CMAS, CMIP, CMTM4, CNDP2, CNN3, CNOT1, CNP, COASY, COG1, COG2, COG3, COG5, COG6, COG7, COL12A1, COL17A1, COL18A1, COL1A1, COL1A2, COL6A1, COL6A3, COLEC10, COLEC12, COLGALT1, COMP, COMT, COPA, COPB1, COPB2, COPE, COPG1, COPS4, COPZ1, CORO1A, CORO1B, CORO1C, CORO2A, CPD, CPNE1, CPNE2, CPNE3, CPNE8, CPT2, CRB3, CRIM1, CRK, CRKL, CRYZ, CS, CSDE1, CSE1L, CSK, CSNK1A1, CSNK1A1L, CSNK1G1, CSNK1G3, CSNK2A1, CSNK2A2, CSNK2B, CSRP1, CSTB, CTBP1, CTBP2, CTDSP1, CTDSPL, CTNNA1, CTNNB1, CTNND1, CTNND2, CTPS1, CTSH, CTTN, CXADR, CYFIP1, CYRIA, CYRIB, CYSRT1, CYSTM1, CYTH3, DAG1, DAGLB, DARS1, DARS2, DAZAP1, DAZAP2, DBN1, DBNL, DCAF13, DCPS, DCTN1, DCXR, DDB1, DDI2, DDR1, DDX1, DDX17, DDX18, DDX19A, DDX20, DDX21, DDX27, DDX39A, DDX3X, DDX3Y, DDX46, DDX47, DDX49, DDX5, DDX54, DDX6, DECR1, DEK, DERA, DHRS11, DHX15, DHX16, DHX30, DHX38, DHX9, DIMT1, DIP2B, DIS3, DKC1, DLAT, DLG1, DLG4, DNAAF5, DNAJA1, DNAJA2, DNAJB1, DNAJB11, DNAJB2, DNAJC13, DNAJC7, DNASE1L1, DNM1L, DNM2, DNMT1, DNPEP, DOCK7, DOCK9, DPP9, DPYSL2, DPYSL3, DRG1, DRG2, DSG2, DSG3, DTX2, DYNC1H1, DYNC1I2, DYNC1LI1, DYNLT1, DYSF, ECPAS, EDC4, EDIL3, EEF1A1, EEF1D, EEF1E1, EEF1G, EEF2, EFHD2, EFNB1, EFNB2, EFR3A, EFTUD2, EGFR, EHD1, EHD2, EHD3, EHD4, EIF2A, EIF2AK2, EIF2B4, EIF2S1, EIF2S2, EIF2S3B, EIF3A, EIF3B, EIF3C, EIF3D, EIF3E, EIF3F, EIF3G, EIF3H, EIF3I, EIF3K, EIF3L, EIF3M, EIF4A1, EIF4A2, EIF4A3, EIF4G1, EIF4G2, EIF4H, EIF5, EIF5A, EIF5B, EIF6, ELAC2, ELOB, ELP1, ELP3, EMB, EMG1, EML2, ENDOD1, ENO1, ENO3, EPB41, EPB41L1, EPB41L2, EPB41L4B, EPB41L5, EPCAM, EPHA2, EPHA5, EPHB2, EPHB3, EPHB4, EPPK1, EPRS1, EPS15L1, EPS8, EPS8L1, EPS8L2, ERBB3, ERBIN, ERCC2, ERGIC1, ERGIC2, ERLIN1, ERMP1, ERP44, ESD, ESYT1, ETFA, ETFB, EVPL, EXOC3L4, EXOSC4, EXT1, EXT2, EZR, F10, F11R, F13A1, F2, F2RL1, F3, F5, FAM120A, FAM168A, FAM171A1, FAM234A, FAM3C, FAM91A1, FARSA, FARSB, FAS, FASN, FASTKD4, FAT1, FAT2, FAT4, FBL, FBLN1, FBP1, FBXL18, FDXR, FEN1, FERMT1, FERMT2, FERMT3, FGB, FGFBP1, FGFR1, FGFR2, FHL1, FHOD1, FIGNL1, FJX1, FKBP1A, FKBP4, FLII, FLNA, FLNB, FLOT1, FLOT2, FLVCR1, FMNL2, FN1, FRK, FRRS1, FRS2, FRYL, FSCN1, FTL, FUBP1, FUBP3, FUCA2, FUT8, FXR1, FXR2, FYN, G3BP1, G6PD, GALE, GALK1, GALNT2, GALNT7, GANAB, GAPDH, GAPVD1, GART, GBA1, GCLM, GCN1, GDI1, GDI2, GEMIN2, GEMIN4, GEMIN5, GET3, GET4, GFM1, GFPT1, GFUS, GID8, GIPC1, GJA1, GJB3, GJC1, GLA, GLG1, GLIPR1, GLO1, GMDS, GMPPA, GMPPB, GMPS, GNA11, GNA13, GNA15, GNAI1, GNAI2, GNAI3, GNAQ, GNAS, GNB2, GNE, GNG12, GNL1, GOLGA7, GOLGB1, GOLIM4, GOLM1, GOLM2, GOLT1B, GP1BB, GPC1, GPI, GPR107, GPR39, GPR87, GPRC5A, GPRC5C, GPS1, GPX1, GPX3, GRB2, GREB1, GRK6, GRWD1, GSDME, GSK3B, GSN, GSPT1, GSTA1, GSTP1, GTF2I, GTPBP4, H1-0, H1-1, H1-10, H1-2, H1-5, H2AC12, H2AC18, H2AC6, H2AX, H2AZ2, H2BC3, H2BC9, H3C15, H4C1, HADHA, HAT1, HBA1, HBA2, HBB, HCAR2, HCK, HDAC1, HDAC2, HDHD5, HDLBP, HEATR1, HEBP1, HEBP2, HECTD3, HERC1, HERC2, HFE, HGFAC, HGS, HK2, HLA-A, HLA-B, HLA-C, HMGA1, HMGCS1, HNRNPA0, HNRNPA1, HNRNPA1L2, HNRNPA2B1, HNRNPA3, HNRNPC, HNRNPCL2, HNRNPD, HNRNPF, HNRNPH1, HNRNPH2, HNRNPH3, HNRNPK, HNRNPL, HNRNPM, HNRNPR, HNRNPU, HNRNPUL1, HNRNPUL2, HPRT1, HRAS, HS3ST1, HSD17B10, HSP90AA1, HSP90AB1, HSP90B1, HSPA1B, HSPA1L, HSPA2, HSPA4, HSPA5, HSPA8, HSPA9, HSPB1, HSPG2, HSPH1, HUWE1, HYOU1, IARS1, IARS2, ICAM1, IDH3A, IDH3B, IFITM3, IFNGR1, IGBP1, IGF1R, IGF2BP2, IGF2R, IGSF3, IGSF8, IL1RAP, ILF2, ILK, IMP3, IMPDH2, INTS1, INTS6, IPO4, IPO5, IPO7, IPO8, IQGAP1, IQGAP3, IST1, ITCH, ITGA2, ITGA3, ITGA5, ITGA6, ITGAV, ITGB1, ITGB3, ITGB4, ITGB5, ITGB8, ITIH2, ITIH3, ITIH4, ITM2B, ITM2C, JAG1, JAK1, JCHAIN, KARS1, KCNN4, KHNYN, KHSRP, KIAA0040, KIDINS220, KIF11, KIF23, KIF2A, KIF5A, KIF5B, KIRREL1, KIRREL3, KLC1, KLHDC4, KNTC1, KPNA1, KPNA2, KPNA6, KPNB1, L1CAM, LAMA3, LAMA5, LAMB1, LAMB2, LAMB3, LAMC1, LAMC2, LAMP1, LAMP2, LAMTOR1, LANCL1, LANCL2, LAP3, LAPTM4A, LARS1, LARS2, LAS1L, LASP1, LCAT, LCP1, LDHA, LDHAL6A, LDHB, LDLR, LGALS3, LGALS3BP, LGALSL, LIMS1, LIN7B, LIN7C, LLGL1, LLGL2, LMAN1, LMAN2, LMBRD1, LMNA, LNPEP, LNX2, LOC102724594, LOXL2, LOXL4, LPL, LRATD2, LRBA, LRCH1, LRP1, LRPPRC, LRRC1, LRRC57, LRRC59, LRRC8A, LRRC8E, LRSAM1, LSM12, LSR, LTF, LTN1, LUC7L2, LYN, LYPLA1, LYZ, M6PR, MACROH2A1, MACROH2A2, MAGEA1, MAGEA4, MAGED1, MAGED2, MAL2, MAN1A1, MAN1B1, MAN2A1, MAP2K1, MAP2K2, MAP4K4, MAPK1, MAPRE1, MAPRE2, MARCKS, MARCKSL1, MARK2, MARVELD2, MARVELD3, MAT1A, MAT2A, MAT2B, MATN2, MATR3, MCM2, MCM3, MCM4, MCM5, MCM6, MCM7, MCMBP, MDH1, MDH2, MDK, ME2, ME3, MEAK7, MELTF, MERTK, MET, METAP1, MFGE8, MGAT1, MICAL3, MINK1, MIOS, MITD1, MLF2, MMP14, MMS19, MOB1B, MOGS, MON2, MPO, MPP2, MPP7, MPST, MPZL1, MPZL2, MRE11, MRPL39, MSH2, MSH6, MSN, MST1R, MTA2, MTAP, MTHFD1, MTOR, MTPN, MTREX, MVB12A, MVB12B, MVP, MXRA5, MYADM, MYBBP1A, MYG1, MYH10, MYH9, MYL12A, MYL6, MYO10, MYO1B, MYO1C, MYO1D, MYO1E, MYO6, MYOF, N4BP1, NAA15, NACA, NAGK, NAMPT, NANS, NAP1L1, NAPA, NAPB, NARS1, NARS2, NAT10, NBEAL2, NCAPG, NCBP1, NCEH1, NCKAP1, NCS1, NCSTN, NDFIP2, NDRG1, NECTIN1, NECTIN2, NECTIN4, NEDD4, NEDD4L, NEURL1, NF1, NFKB2, NHERF1, NHS, NHSL1, NHSL3, NIBAN1, NIBAN2, NID1, NIFK, NIT2, NLRP1, NLRP2, NLRP7, NME2, NMT1, NMT2, NOC3L, NOL6, NOL9, NONO, NOP2, NOP56, NOP58, NOTCH1, NOTCH2, NOTCH3, NPC1, NPEPPS, NPLOC4, NPM1, NQO1, NRAS, NSF, NSUN2, NTN1, NTN4, NUBP2, NUCB1, NUCLEOLIN, NUMB, NUP160, NUP188, NUP205, NUP43, NUP62, NUP85, NUP88, NUP93, NUTF2, NXF1, NYNRIN, OAS3, OAT, OCLN, OGA, OGDH, OGN, OGT, OLA1, OLFM4, OSBP, OTUB1, OXSR1, P3H1, PA2G4, PABPC1, PABPC4, PACC1, PACSIN2, PACSIN3, PAFAH1B1, PAFAH1B3, PAH, PAICS, PAK2, PAK4, PALS1, PAPSS1, PARK7, PARP1, PARP4, PARVA, PARVB, PATJ, PBLD, PCBP1, PCBP2, PCDH1, PCDHGC3, PCK1, PCK2, PCNA, PCSK5, PDCD6, PDCD6IP, PDHA1, PDHB, PDLIM1, PDLIM7, PDXDC1, PDXK, PEF1, PELP1, PES1, PFAS, PFKL, PFKM, PFKP, PFN1, PFN2, PGAM1, PGD, PGK1, PGM1, PHGDH, PHKA1, PHKA2, PHKB, PHLDA2, PI4K2A, PI4KA, PICALM, PIK3C2A, PIK3R4, PIP4K2A, PIP4K2B, PIP4K2C, PIP5K1A, PITPNB, PKHD1L1, PKM, PKP2, PKP3, PKP4, PLAT, PLAU, PLAUR, PLCG2, PLD3, PLEC, PLEK, PLEKHA5, PLEKHB2, PLEKHG2, PLEKHN1, PLG, PLK1, PLOD1, PLP2, PLPP2, PLS1, PLS3, PLSCR1, PLSCR3, PLXNA1, PLXNA2, PLXNB1, PLXNB2, PMM2, PMPCA, PMPCB, PNP, POLD1, POLR1A, POLR1B, POLR1C, POLR2B, POLR2C, POLR2E, POLR2H, POP1, POSTN, PPA1, PPIA, PPIB, PPL, PPP1CA, PPP1CB, PPP1CC, PPP1R13L, PPP2CA, PPP2R1A, PPP2R1B, PPP2R2A, PPP2R5A, PPP6C, PRDX1, PRDX2, PRDX5, PRDX6, PREP, PRIM1, PRKAA1, PRKACB, PRKAG1, PRKAR1A, PRKAR2A, PRKDC, PRMT1, PRMT3, PRMT5, PRNP, PROCR, PROM2, PRPF19, PRPF31, PRPF38A, PRPF4, PRPF40A, PRPF6, PRPF8, PRPS1L1, PRPS2, PRPSAP1, PRPSAP2, PRRC1, PRRC2A, PRRG4, PRSS2, PRSS23, PRSS3, PSAT1, PSEN1, PSMA1, PSMA3, PSMA4, PSMA5, PSMA6, PSMA7, PSMA8, PSMB4, PSMB5, PSMB6, PSMC1, PSMC2, PSMC3, PSMC4, PSMC5, PSMC6, PSMD1, PSMD11, PSMD12, PSMD13, PSMD14, PSMD2, PSMD3, PSMD5, PSMD6, PSMD7, PSMD8, PSME3, PSME4, PTBP1, PTGES3, PTGFRN, PTK2, PTK7, PTPN1, PTPN11, PTPN12, PTPN23, PTPRA, PTPRD, PTPRF, PTPRG, PTPRK, PTPRS, PTTG1, PTTG1IP, PUM3, PURA, PURB, PVR, PWP2, PXN, PYGB, PYGL, QDPR, QSOX1, QSOX2, QTRT1, RAB10, RAB11B, RAB13, RAB14, RAB18, RAB1A, RAB1B, RAB20, RAB21, RAB22A, RAB23, RAB25, RAB27B, RAB29, RAB2A, RAB2B, RAB31, RAB32, RAB34, RAB35, RAB38, RAB3GAP2, RAB5A, RAB5B, RAB5C, RAB6A, RAB7A, RAB8A, RAB9A, RAC1, RAC2, RAC3, RACGAP1, RACK1, RAD23A, RAD23B, RAD50, RALA, RALB, RAN, RANBP1, RANBP6, RANGAP1, RAP1A, RAP1B, RAP2B, RAP2C, RARS1, RBBP4, RBBP7, RBM25, RBM39, RCC1, RCC2, RCL1, RCN1, RDX, RECQL, REEP5, RELA, RER1, RFC3, RFC4, RFC5, RFX7, RGN, RHEB, RHOA, RHOC, RHOG, RIC8A, RIN1, RNF13, RNF149, RNF167, RNF213, RNH1, RNMT, RNPEP, RO60, ROR1, RP2, RPA1, RPA2, RPA3, RPAP1, RPF2, RPL10, RPL10A, RPL10L, RPL11, RPL12, RPL13, RPL13A, RPL14, RPL15, RPL17, RPL18, RPL18A, RPL19, RPL21, RPL22, RPL23, RPL23A, RPL24, RPL26L1, RPL27, RPL27A, RPL29, RPL3, RPL30, RPL31, RPL32, RPL34, RPL35, RPL36, RPL4, RPL5, RPL6, RPL7, RPL7A, RPL7L1, RPL8, RPL9, RPLP0, RPLP1, RPLP2, RPN1, RPS10, RPS11, RPS13, RPS14, RPS15A, RPS16, RPS17, RPS18, RPS2, RPS23, RPS24, RPS25, RPS26, RPS27, RPS3, RPS3A, RPS4X, RPS4Y1, RPS5, RPS6, RPS6KA2, RPS6KA3, RPS7, RPS8, RPS9, RPSA, RRAGC, RRAS, RRAS2, RRM1, RRP12, RSL1D1, RSPRY1, RSU1, RTCA, RTCB, RTN4, RUVBL1, RUVBL2, S100A10, S100A11, S100A14, S100A16, SACK1F, SAMD9, SAMHD1, SAR1A, SAR1B, SBDS, SCAMP1, SCAMP2, SCAMP3, SCAMP4, SCARB1, SCARB2, SCPEP1, SCRIB, SDC1, SDC4, SDCBP, SDCBP2, SDF4, SEC16A, SEC22B, SEC23A, SEC23B, SEC23IP, SEC24C, SEC31A, SEH1L, SEMA3A, SEMA3B, SEMA3C, SENP3, SERINC1, SERINC3, SERINC5, SERPINA10, SERPINC1, SERPIND1, SERPINE1, SERPINE2, SERPINF1, SERPINH1, SETD3, SF3A1, SF3B1, SF3B3, SFN, SFPQ, SFXN2, SGTA, SH3BP4, SH3GL1, SH3KBP1, SHCBP1, SHMT1, SHMT2, SIGIRR, SIRPA, SKIC3, SKIC8, SKP1, SLC12A2, SLC16A1, SLC16A3, SLC19A1, SLC1A3, SLC1A4, SLC1A5, SLC20A1, SLC20A2, SLC22A8, SLC29A1, SLC29A2, SLC2A1, SLC2A14, SLC2A3, SLC30A7, SLC31A1, SLC35A2, SLC35B2, SLC35C1, SLC35F2, SLC35F6, SLC38A1, SLC38A2, SLC38A5, SLC39A1, SLC39A14, SLC39A6, SLC3A2, SLC44A1, SLC44A2, SLC4A7, SLC52A2, SLC5A6, SLC6A11, SLC6A8, SLC6A9, SLC7A1, SLC7A11, SLC7A5, SLC7A6, SLCO3A1, SLIT1, SLIT2, SMAD9, SMARCA1, SMARCA5, SMC2, SMC3, SMC4, SMCHD1, SMPDL3B, SMS, SNAP23, SNAP29, SND1, SNF8, SNRNP200, SNRNP40, SNRNP70, SNRPA1, SNRPB, SNRPD1, SNRPD2, SNRPD3, SNRPE, SNRPF, SNTB2, SNX17, SNX18, SNX33, SNX6, SORBS3, SORD, SPAG1, SPAST, SPINT1, SPINT2, SPNS1, SPR, SPRYD7, SPTAN1, SPTBN1, SPTLC1, SQSTM1, SRC, SRGAP1, SRGAP2, SRGAP2C, SRGAP3, SRGN, SRI, SRM, SRP68, SRP72, SRPRA, SRSF1, SRSF3, SRSF6, SRSF7, SRSF8, SSB, SSBP1, SSH3, SSRP1, ST14, STAM, STAM2, STAMBP, STARD3NL, STAT1, STAT3, STIP1, STK10, STK24, STK26, STK38L, STOM, STRAP, STRIP2, STRN3, STUB1, STX12, STX3, STX4, STX6, STX7, STXBP2, STXBP3, SUB1, SULF2, SULT1C4, SULT1E1, SUMO3, SUPT16H, SURF4, SYNCRIP, SYNGR1, SYNGR2, TAB1, TACSTD2, TAGLN2, TAGLN3, TAOK1, TARDBP, TARS1, TARS3, TAX1BP3, TBC1D10A, TBCD, TBL3, TCP1, TENM2, TENM3, TENM4, TEX10, TFB2M, TFG, TFRC, TGFB1I1, TGFBI, TGFBR1, TGFBR2, TGM2, TGOLN2, THBS1, THBS2, THBS4, THG1L, THOC2, THOC6, THSD4, THUMPD3, TINAGL1, TJP1, TJP2, TKT, TLN1, TLN2, TM7SF3, TM9SF1, TM9SF2, TM9SF3, TM9SF4, TMBIM1, TMC6, TMC7, TMED10, TMED2, TMED4, TMED9, TMEM109, TMEM165, TMEM33, TMEM59, TMPO, TNC, TNFAIP2, TNFAIP3, TNFRSF10B, TNFRSF1A, TNIP1, TNPO1, TNPO2, TNS1, TNS3, TOLLIP, TOM1, TOM1L1, TOM1L2, TOP1, TOP1MT, TOP2A, TOP2B, TOR1B, TP53RK, TPBG, TPI1, TPM2, TPM3, TPP2, TPT1, TRA2B, TRAF2, TRIM14, TRIM16, TRIM25, TRIM28, TRIP10, TRIP12, TRIP13, TRIP6, TRMT112, TRPM6, TSG101, TSKU, TSPAN1, TSPAN14, TSPAN17, TSPAN3, TSPAN33, TSPAN4, TSPAN6, TSPAN9, TSR1, TST, TTF2, TTLL12, TTYH3, TUBA1B, TUBA1C, TUBA3C, TUBA4A, TUBAL3, TUBB, TUBB1, TUBB2A, TUBB2B, TUBB3, TUBB4A, TUBB4B, TUBB6, TUBG1, TUBGCP2, TUBGCP3, TUFM, TVP23B, TXN, TXNDC17, TXNL1, TYK2, U2AF2, UAP1, UAP1L1, UBA1, UBA2, UBA5, UBA52, UBA6, UBAP2L, UBASH3B, UBE2D2, UBE2M, UBE2NL, UBE2O, UBE2V1, UBE3A, UBE3C, UBE4A, UBR4, UBR5, UBTD1, UEVLD, UFL1, UGDH, ULBP2, ULK3, UMAD1, UMPS, UPF1, USO1, USP14, USP4, USP5, USP6NL, USP7, USP9X, UTP15, UTP18, UTP20, UTP4, UTRN, UXS1, VAMP2, VAMP3, VAMP7, VAMP8, VANGL1, VARS1, VASP, VAT1, VCL, VCP, VPS25, VPS28, VPS29, VPS35, VPS36, VPS37B, VPS37C, VPS37D, VPS4A, VPS4B, VRK1, VTA1, VTI1B, VTN, VWA1, WASF2, WASF3, WASL, WBP2, WDFY1, WDR1, WDR11, WDR18, WDR3, WDR36, WDR46, WDR77, WDR82, WHR1, WIPF2, WNT10A, WNT5B, WWP2, XAB2, XPNPEP1, XPO1, XPO5, XPO7, XPOT, XPR1, XRCC5, XRCC6, XRN2, XYLB, YARS1, YARS2, YBX1, YBX3, YES1, YIF1A, YIF1B, YIPF3, YIPF6, YKT6, YWHAB, YWHAE, YWHAG, YWHAH, YWHAQ, YWHAZ, ZC3HAV1, ZDHHC5, ZDHHC8, ZFTRAF1, ZNRD2, ZNRF2, ZW10, ZYX, ZZEF1
